Paper: PMC3672474
Source: Rummagene, which extracts columns of genes from supplementary tables. Genes are given as human symbols even where the study used another organism, and not in the table's order.

Column: cc12558-S2.DOC-0-Table_S1_The_sequences_of_primers
Caption: using RNase-Free DNase Set (Qiagen). cDNA was generated from 1 μg total RNA, and 1/**2**  Additional file 2The sequences of primers. The primers sequences of genes used in Real-time PCR  Click here for file
Genes (5): HMGB1, ICAM1, IL10, IL6, NAMPT
